Paper: PMC3748858
Gene lists read by software from the paper's tables and supplementary files (Rummagene). Names were converted to human gene symbols, whatever the organism studied; row order is not kept.

Column: supp_det235_det235supp_table1.doc-0-Unnamed_0
Caption: Supplementary Data
Genes (20): CEACAM1 CXCL10 CXCL12 EDIL3 ENPP2 FGF2 FLT1 FOXC2 GRN HEY1 IFNB1 MDK NRP2 PDGFB SEMA3F SERPINF1 TGFA TIE1 VEGFA VEGFD
